Source: Rummagene, which extracts columns of genes from supplementary tables. Genes are given as human symbols even where the study used another organism, and not in the table's order.

Genes (7): ATP5PF, F2, F3, F5, F7, F8, F9
Column: pharmaceutics-14-01584.nxml--Formulation
Caption: of components such as surfactant, co-surfactant/solvent and co-solvent one by one as described in **Table 1**  Composition of numerous SEDDS formulations. The quantities are expressed in milligrams (mg)F1F2F3F4F5F6F7F8F9

Paper: PMC9412565
